Paper: PMC6203735
Source: Rummagene, which extracts columns of genes from supplementary tables. Genes are given as human symbols even where the study used another organism, and not in the table's order.

Column: 41416_2018_18_MOESM4_ESM.xls-egenes-all-gene
Caption: A total of 363 genes (**2**)  Supplementary Table 2(XLS 337 kb)
Genes (828): AARS2, ABAT, ABCC4, ABHD12B, ABO, ACADM, ACAT2, ACBD3, ACCS, ACOT1, ACOT2, ACOX2, ACOX3, ACP6, ACTR10, ACYP2, ADCY3, ADH4, ADK, AFAP1, AFAP1L2, AGA, AGT, AK9, AKAP10, AKR1C1, AKR1C2, ALDH2, AMFR, AMIGO1, AMN, ANAPC13, ANKLE2, ANKRD29, ANO1, ANO5, AP1S1, AP3M2, AP5Z1, APOC2, APOOL, ARHGEF35, ARL16, ARL5B, ARSA, ART3, ARV1, ASAH1, ASB1, ATF7IP, ATG10, ATG16L1, ATMIN, ATP1B1, ATP5MK, ATP5PB, ATP6V0A2, ATP7A, ATRAID, AXDND1, B3GALNT2, B3GLCT, BARD1, BBS2, BCR, BEX2, BEX5, BICDL2, BKGD, BLMH, BLOC1S5, BLTP3A, BMP8A, BOLA2, BORCS7, BSPRY, BTN3A2, BTNL8, C17orf100, C17orf75, C19orf12, C19orf33, C1D, C4orf33, C9orf40, CA8, CABCOCO1, CAMKK2, CAMLG, CAPG, CAPN10, CAPN12, CAPN5, CAPN9, CARD19, CARS2, CBR1, CCDC107, CCDC25, CCDC32, CCDC66, CCDC92, CCT8, CD151, CD1D, CD47, CD68, CD69, CDA, CDC16, CDC42, CDHR1, CDIP1, CDK12, CDK2AP1, CDO1, CENPQ, CENPU, CEP63, CFAP410, CHDH, CHMP1A, CHMP2B, CHMP4C, CHP2, CHPT1, CHRNA1, CHRNB1, CHST13, CHURC1, CIB2, CLCN3, CLEC12A, CLIC6, CLTRN, CNGA1, CNN3, CNNM4, COA1, COL9A1, COMMD7, COPG2, COPS7A, COQ5, CORO7-PAM16, COX11, CPNE1, CRAT, CRIPT, CRYBB2, CRYZ, CSTB, CTNNB1, CTSS, CWC15, CWF19L1, CYB5A, CYCS, CYP27A1, CYP2C8, CYP3A5, CYP4F11, CYP4F2, CYP4F3, CYP4V2, DCAF4, DCAKD, DCLRE1B, DCTN5, DDB2, DDO, DDT, DDTL, DDX11, DDX59, DECR2, DEFB1, DELE1, DEMA1, DEPTOR, DHRS7, DHX38, DIAPH1, DIP2B, DIS3, DISP2, DMBT1, DMRT2, DMRTA1, DNAAF5, DNAJC15, DPP4, DRAM2, DRC10, DRC8, DTNBP1, DTX2, DUS3L, DUSP18, DYNC2I1, DYNLT1, DYNLT2B, EBPL, ECHDC1, ECHDC3, ECI2, EEF1A1, EEF1AKMT2, EFNA5, EGF, EIF2A, EIF2S2, EIF4A3, EIF5A, ELAC2, ELMO1, ELP3, ELP5, EMB, EMC9, ENDOD1, ENOSF1, ENPEP, ENPP3, ENTR1, ENTREP1, EPHX2, EPS8L1, ERAP1, ERAP2, ERCC8, ERMAP, ERV3-1, EXOC2, EXOSC6, F11R, FABP2, FAHD1, FAM149A, FAM162B, FAM171A1, FAM229B, FAM50A, FAM53A, FBXO28, FBXO45, FBXO5, FKBP1A, FKBP1B, FLRT3, FMOD, FN3KRP, FOXRED1, FTSJ3, FUT2, FUT8, GAA, GALC, GBP3, GEMIN8, GFPT1, GGACT, GGNBP2, GGT1, GIPC2, GJD3, GLDC, GLMP, GNAI3, GNG4, GNPTAB, GOLT1B, GOSR2, GPR143, GPR180, GPX7, GRHL2, GRHPR, GRTP1, GSDMA, GSDMB, GSTA1, GSTA2, GSTA4, GSTM1, GSTM3, GSTM4, GSTO2, GSTT1, GSTT2, GSTT2B, GTF2H1, GTF3C4, H1-0, H2AC8, H4C1, H4C11, H4C12, H4C13, H4C2, H4C3, H4C4, H4C5, H4C6, H4C8, H4C9, H6PD, HAMP, HAUS4, HAUS8, HAVCR1, HBS1L, HEBP1, HEMK2, HES6, HIBCH, HLA-A, HLA-DQB1, HLA-DRB1, HLA-DRB5, HLCS, HMBOX1, HMGN2, HNMT, HS3ST6, HSD17B12, ICA1, ICE2, ICMT, ICOSLG, IDNK, IFI27L2, IFNAR2, IGF2R, IGFLR1, IL17RB, INTS12, INTS4, IQCB1, IQGAP3, JKAMP, KCNK15, KCNS3, KCTD10, KIN, KLHDC10, KLHDC7A, KLHL27, KNG1, KRR1, KRT1, KRT23, KRT24, KYAT3, LAMTOR3, LDAF1, LDAH, LDHC, LEAP2, LEPROT, LFNG, LIAS, LIAT1, LIPT1, LMF1, LONP1, LRRC23, LRRCC1, LRRN2, LSM8, LSS, LTBR, LURAP1L, LY75, LYZ, MAB21L4, MAN2B2, MAP10, MAPDA, MARCHF2, MARCKSL1, MBLAC1, MBP, MCOLN2, MCPH1, MCTP1, MED20, MERTK, METTL21A, METTL27, MGME1, MGMT, MICB, MIF, MIX23, MLF1, MLH3, MLXIP, MMAB, MMUT, MOCOS, MOSPD2, MPHOSPH6, MPPE1, MPST, MRI1, MRPL21, MRPL34, MRPL35, MRPL43, MRPS18C, MRS2, MRTO4, MS4A10, MS4A12, MSH3, MSI1, MT1A, MTG1, MTG2, MTHFS, MTHFSD, MTMR1, MTNAP1, MTR, MTRF1L, MTRR, MUC4, MXD4, MXI1, MYO5B, MYOF, MYOM2, MZT2A, N4BP2, NAAA, NAB1, NADSYN1, NAGS, NCAPD2, NDUFS5, NDUFV3, NEK11, NELFCD, NHERF2, NICOL1, NID2, NIN, NIPAL2, NKAIN2, NLRP2, NMI, NMRK1, NOL12, NQO1, NQO2, NSA2, NSUN4, NT5C3B, NT5E, NTAQ1, NTPCR, NUB1, NUDT12, NUDT13, NUDT14, NUDT2, NUDT9, NUP43, NUP50, NXPE1, OCEL1, OCIAD2, OLA1, OMA1, OR7D2, ORMDL1, OSBPL11, OSBPL6, OSGEP, OXGR1, PAAF1, PACRG, PAM16, PANK1, PANX1, PAPSS2, PAWR, PAX8, PCDH20, PCGF2, PCYOX1L, PDCD6, PDE11A, PDE4C, PDZK1, PEPD, PEX11A, PEX5, PEX6, PFKFB2, PGGT1B, PGM2L1, PHF5A, PHLDB3, PHOSPHO2, PIGC, PIGG, PIN4, PKN3, PLAAT3, PLEKHB1, PLEKHS1, PLGLB1, PLGLB2, PLGRKT, PNLIPRP2, PNMA8A, PNP, POFUT3, POGLUT1, POLE4, POLL, POLR1E, POLR2J, POMZP3, PON2, POU2AF2, POU2AF3, PPAT, PPCDC, PPIE, PPIL3, PRDM4, PRELID1, PREPL, PRKAR1B, PRMT6, PROC, PSCA, PSMG1, PSMG4, PSORS1C1, PSPH, PTDSS2, PTER, PTGR2, PTGR3, PYGB, PYGL, PYROXD1, PYROXD2, QDPR, QRSL1, RAB37, RAB3IP, RAB5A, RABEP1, RABGAP1L, RAD51C, RAPGEF2, RARRES1, RASEF, RBIS, RCCD1, RDX, RETNLB, RETREG1, RETSAT, RFT1, RGMB, RGS14, RIGI, RIT1, RITA1, RMI2, RNASEH2C, RNF152, RNF157, ROBO3, RPA1, RPAIN, RPL13, RPL27A, RPL31, RPP14, RPS23, RPS25, RSAD1, RTCB, RTEL1, RTL10, RUVBL1, RWDD3, S100A13, SAT2, SCCPDH, SCNN1B, SCO2, SCRN2, SERAC1, SETD9, SFMBT1, SGCB, SGPP2, SH3YL1, SHPK, SHROOM2, SIGLEC12, SIGLEC14, SIGLEC5, SIRAL2, SIRT3, SLC15A1, SLC16A9, SLC1A1, SLC25A1, SLC28A2, SLC2A8, SLC35E4, SLC38A10, SLC44A3, SLC44A5, SLC52A1, SLC61A1, SLC67A1, SLC68A1, SLF1, SMARCE1, SMCO4, SMIM19, SMIM20, SMIM7, SMPD2, SMU1, SMURF2, SMYD4, SNAP29, SNX13, SNX16, SNX8, SOS1, SOSTDC1, SP6, SPAG7, SPATA6L, SPATC1L, SPG21, SPIN2A, SPIN2B, SPSB2, SQOR, SRA1, SRD5A3, SRR, SRSF6, SSR1, SSTR2, ST20-MTHFS, ST6GALNAC3, ST7L, STAT6, STEAP2, STEAP3, STEEP1, STIM2, STIMATE, STK25, STMP1, STOX1, STRN3, STX17, STXBP6, STYXL1, SUCLA2, SULT1B1, SUMF1, SURF1, SVBP, SYTL4, TAF1B, TAFA1, TAMM41, TAP2, TAPBPL, TBC1D20, TBC1D3F, TBC1D8, TBCK, TEFM, TFB1M, TFF1, TGOLN2, THAP6, THNSL2, THOP1, THUMPD3, TIMM10, TINAG, TIPE3, TIPRL, TK2, TLCD3A, TM2D3, TMBIM4, TMCC3, TMED6, TMEM141, TMEM150B, TMEM170A, TMEM176A, TMEM176B, TMEM18, TMEM187, TMEM200A, TMEM220, TMEM230, TMEM43, TMEM51, TMEM80, TMEM9, TMLHE, TMPRSS3, TMTC4, TNFRSF11A, TOR1A, TOR1B, TPGS2, TPK1, TRA2A, TRAM2, TRAPPC2, TRAPPC2L, TRIM13, TRIM68, TRIM9, TRIT1, TRMO, TRMT61B, TRPV3, TSGA10, TSPAN15, TSPAN7, TTC19, TTC32, TTC38, TTLL5, TUSC3, TXNDC16, TXNDC17, TXNDC5, TYW1, TYW1B, UACA, UBA52, UBA7, UBE2K, UBE3B, UBR7, UBXN2B, UBXN6, UFSP2, UNC5B, UQCC1, UTS2, VANGL1, VGF, VMO1, VRK3, VWA5A, WARS2, WASHC2C, WASHC3, WBP1L, WDR48, WDR55, WDR6, WDSUB1, WFDC3, WHAMM, WLS, WWOX, XAB2, XKR9, XPNPEP2, XRRA1, XXYLT1, YBEY, YBX2, YIPF5, YWHAQ, ZDHHC2, ZFAND2A, ZFP14, ZFP82, ZG16, ZG16B, ZHX2, ZMYND12, ZNF100, ZNF106, ZNF124, ZNF155, ZNF184, ZNF185, ZNF254, ZNF264, ZNF320, ZNF334, ZNF420, ZNF429, ZNF500, ZNF506, ZNF559, ZNF586, ZNF613, ZNF681, ZNF718, ZNF726, ZNF763, ZNF772, ZNF808, ZNF816, ZNF816-ZNF321P, ZNF880, ZNHIT6, ZSCAN31, ZSWIM7

Column: 41416_2018_18_MOESM4_ESM.xls-egenes-all-ensembl
Caption: A total of 363 genes (**2**)  Supplementary Table 2(XLS 337 kb)
Genes (820): AARS2, ABAT, ABCC4, ABHD12B, ABO, ACADM, ACAT2, ACBD3, ACCS, ACOT1, ACOT2, ACOX2, ACOX3, ACP6, ACTR10, ACYP2, ADCY3, ADH4, ADK, AFAP1, AFAP1L2, AGA, AGT, AK9, AKAP10, AKR1C1, AKR1C2, ALDH2, AMFR, AMIGO1, AMN, ANAPC13, ANKLE2, ANKRD29, ANO1, ANO5, AP1S1, AP3M2, AP5Z1, APOC2, APOOL, ARHGEF35, ARL16, ARL5B, ARPIN, ARSA, ART3, ARV1, ASAH1, ASB1, ATF7IP, ATG10, ATG16L1, ATMIN, ATP1B1, ATP5MK, ATP5PB, ATP6V0A2, ATP7A, ATRAID, AXDND1, B3GALNT2, B3GLCT, BARD1, BBS2, BCR, BEX2, BEX5, BICDL2, BKGD, BLMH, BLOC1S5, BLTP3A, BMP8A, BOLA2, BORCS7, BSPRY, BTN3A2, BTNL8, C17orf75, C19orf12, C19orf33, C1D, C4orf33, C9orf40, CA8, CABCOCO1, CAMKK2, CAMLG, CAPG, CAPN10, CAPN12, CAPN5, CAPN9, CARD19, CARS2, CBR1, CCDC107, CCDC25, CCDC32, CCDC66, CCDC92, CCN3, CCT8, CD151, CD1D, CD47, CD68, CD69, CDA, CDC16, CDC42, CDHR1, CDIP1, CDK12, CDK2AP1, CDO1, CENPQ, CENPU, CEP63, CFAP410, CHDH, CHMP1A, CHMP2B, CHMP4C, CHP2, CHPT1, CHRNA1, CHRNB1, CHST13, CHURC1, CIB2, CLCN3, CLEC12A, CLIC6, CLTRN, CNGA1, CNN3, CNNM4, COA1, COL9A1, COMMD7, COPS7A, COQ5, CORO7-PAM16, COX11, CPNE1, CRAT, CRIPT, CRYBB2, CRYZ, CSTB, CTNNB1, CTSS, CWC15, CWF19L1, CYB5A, CYCS, CYP27A1, CYP2C8, CYP3A5, CYP4F11, CYP4F2, CYP4F3, CYP4V2, DCAF4, DCAKD, DCLRE1B, DCTN5, DDB2, DDO, DDT, DDTL, DDX11, DDX59, DECR2, DEFB1, DELE1, DEMA1, DEPTOR, DHRS7, DHX38, DIAPH1, DIP2B, DIS3, DISP2, DMBT1, DMRT2, DMRTA1, DNAAF5, DNAJC15, DPP4, DRAM2, DRC10, DRC8, DTNBP1, DTX2, DUS3L, DUSP18, DYNC2I1, DYNLT1, DYNLT2B, EBPL, ECHDC1, ECHDC3, ECI2, EEF1A1, EEF1AKMT2, EFNA5, EGF, EIF2A, EIF2S2, EIF4A3, EIF5A, ELAC2, ELMO1, ELP3, ELP5, EMB, EMC9, ENDOD1, ENOSF1, ENPEP, ENPP3, ENTR1, ENTREP1, EPHX2, EPS8L1, ERAP1, ERAP2, ERCC8, ERMAP, ERV3-1, EXOC2, EXOSC6, F11R, FABP2, FAHD1, FAM149A, FAM162B, FAM171A1, FAM229B, FAM50A, FAM53A, FBXO28, FBXO45, FBXO5, FKBP1A, FKBP1B, FLRT3, FMOD, FN3KRP, FOXRED1, FTSJ3, FUT2, FUT8, GAA, GALC, GBP3, GEMIN8, GFPT1, GGACT, GGT1, GIPC2, GJD3, GLDC, GLMP, GNAI3, GNG4, GNPTAB, GOLT1B, GOSR2, GPR143, GPR180, GPX7, GRHL2, GRHPR, GRTP1, GSDMA, GSDMB, GSTA2, GSTA4, GSTM1, GSTM3, GSTM4, GSTO2, GSTT2, GSTT2B, GTF2H1, GTF3C4, H1-0, H2AC8, H4C1, H4C11, H4C12, H4C13, H4C2, H4C3, H4C4, H4C5, H4C6, H4C8, H4C9, H6PD, HAMP, HAUS4, HAUS8, HAVCR1, HBS1L, HEBP1, HEMK2, HES6, HIBCH, HLA-A, HLA-DQB1, HLA-DRB1, HLA-DRB5, HLCS, HMBOX1, HMGN2, HNMT, HS3ST6, HSD17B12, ICA1, ICE2, ICMT, ICOSLG, IDNK, IFI27L2, IFNAR2, IGF2R, IGFLR1, IL17RB, INTS12, INTS4, IQCB1, IQGAP3, JKAMP, KCNK15, KCNS3, KCTD10, KIN, KLHDC10, KLHDC7A, KLHL27, KNG1, KRR1, KRT1, KRT23, KRT24, KYAT3, LAMTOR3, LDAF1, LDAH, LDHC, LEAP2, LEPR, LFNG, LIAS, LIAT1, LIPT1, LMF1, LONP1, LRRC23, LRRCC1, LRRN2, LSM8, LSS, LTBR, LURAP1L, LY75, LYZ, MAB21L4, MAN2B2, MAP10, MAP3K21, MAPDA, MARCHF2, MARCKSL1, MBLAC1, MBP, MCOLN2, MCPH1, MCTP1, MED20, MERTK, METTL21A, METTL27, MGME1, MGMT, MICB, MIF, MIX23, MLF1, MLH3, MLXIP, MMAB, MMUT, MOCOS, MOSPD2, MPHOSPH6, MPPE1, MPST, MRI1, MRPL21, MRPL34, MRPL35, MRPL43, MRPS18C, MRS2, MRTO4, MS4A10, MS4A12, MSH3, MSI1, MT1A, MTG1, MTG2, MTHFS, MTHFSD, MTMR1, MTNAP1, MTR, MTRF1L, MTRR, MUC4, MXD4, MXI1, MYO5B, MYOF, MYOM2, MZT2A, N4BP2, NAAA, NAB1, NADSYN1, NAGS, NCAPD2, NDUFS5, NDUFV3, NEK11, NELFCD, NHERF2, NICOL1, NID2, NIN, NIPAL2, NKAIN2, NLRP2, NMI, NMRK1, NQO1, NQO2, NSA2, NSUN4, NT5C3B, NT5E, NTAQ1, NTPCR, NUB1, NUDT12, NUDT13, NUDT14, NUDT2, NUDT9, NUP43, NUP50, NXPE1, OCEL1, OCIAD2, OLA1, OMA1, OR7D2, ORMDL1, OSBPL11, OSBPL6, OSGEP, OXGR1, PAAF1, PACRG, PAM16, PANK1, PANX1, PAPSS2, PAWR, PAX8, PCYOX1L, PDCD6, PDE11A, PDE4C, PDZK1, PEPD, PEX11A, PEX5, PEX6, PFKFB2, PGGT1B, PGM2L1, PHF5A, PHLDB3, PHOSPHO2, PIGC, PIGG, PIN4, PKN3, PLAAT3, PLEKHB1, PLEKHS1, PLGLB1, PLGLB2, PLGRKT, PNMA8A, PNP, POFUT3, POGLUT1, POLE4, POLL, POLR1E, POLR2J, POMZP3, PON2, POU2AF2, POU2AF3, PPAT, PPCDC, PPIE, PPIL3, PRDM4, PRELID1, PREPL, PRKAR1B, PRMT6, PROC, PRSS2, PSCA, PSMG1, PSMG4, PSORS1C1, PSPH, PTDSS2, PTER, PTGR2, PTGR3, PYGB, PYGL, PYROXD1, PYROXD2, QDPR, QRSL1, RAB37, RAB3IP, RAB5A, RABEP1, RABGAP1L, RAD51C, RAPGEF2, RARRES1, RASEF, RBIS, RCCD1, RDX, RETNLB, RETREG1, RETSAT, RFT1, RGMB, RGS14, RIGI, RIT1, RITA1, RMI2, RNASEH2C, RNF152, RNF157, ROBO3, RPA1, RPAIN, RPL13, RPL27A, RPL31, RPP14, RPS23, RSAD1, RTCB, RTEL1, RTL10, RUVBL1, RWDD3, S100A13, SAT2, SCCPDH, SCNN1B, SCRN2, SERAC1, SETD9, SFMBT1, SGCB, SGPP2, SH3YL1, SHPK, SHROOM2, SIGLEC12, SIGLEC14, SIRAL2, SIRT3, SLC15A1, SLC16A9, SLC1A1, SLC25A1, SLC28A2, SLC2A8, SLC35E4, SLC38A10, SLC44A3, SLC44A5, SLC52A1, SLC61A1, SLC67A1, SLC68A1, SLF1, SMARCE1, SMCO4, SMIM19, SMIM20, SMIM7, SMPD2, SMU1, SMURF2, SMYD4, SNAP29, SNX13, SNX16, SNX8, SOS1, SOSTDC1, SP6, SPAG7, SPATA6L, SPATC1L, SPG21, SPIN2A, SPIN2B, SPSB2, SQOR, SRA1, SRD5A3, SRR, SRSF6, SSR1, SSTR2, ST20-MTHFS, ST6GALNAC3, ST7L, STAT6, STEAP2, STEAP3, STEEP1, STIM2, STIMATE, STK25, STMP1, STOX1, STRN3, STX17, STXBP6, STYXL1, SUCLA2, SULT1B1, SUMF1, SURF1, SVBP, SYTL4, TAF1B, TAFA1, TAMM41, TAP2, TAPBPL, TBC1D20, TBC1D3F, TBC1D8, TBCK, TEFM, TFB1M, TFF1, TGOLN2, THAP6, THNSL2, THOP1, THUMPD3, TIMM10, TINAG, TIPE3, TIPRL, TK2, TLCD3A, TM2D3, TMBIM4, TMCC3, TMED6, TMEM141, TMEM150B, TMEM170A, TMEM176A, TMEM176B, TMEM18, TMEM187, TMEM200A, TMEM220, TMEM230, TMEM43, TMEM51, TMEM80, TMEM9, TMLHE, TMPRSS3, TMTC4, TNFRSF11A, TOR1A, TOR1B, TPGS2, TPK1, TRA2A, TRAM2, TRAPPC2, TRAPPC2L, TRIM13, TRIM68, TRIM9, TRIT1, TRMO, TRMT61B, TRPV3, TSGA10, TSPAN15, TSPAN7, TTC19, TTC32, TTC38, TTLL5, TUBB8, TUSC3, TXNDC16, TXNDC17, TXNDC5, TYW1, UACA, UBA52, UBA7, UBE2K, UBE3B, UBR7, UBXN2B, UBXN6, UFSP2, UNC5B, UQCC1, UTS2, VANGL1, VGF, VMO1, VRK3, VWA5A, WARS2, WASHC2C, WASHC3, WBP1L, WDR48, WDR55, WDR6, WDSUB1, WFDC3, WHAMM, WLS, WWOX, XAB2, XKR9, XPNPEP2, XRRA1, XXYLT1, YBEY, YBX2, YIPF5, YWHAQ, ZDHHC2, ZFAND2A, ZFP14, ZFP82, ZG16, ZG16B, ZHX2, ZMYND12, ZNF100, ZNF106, ZNF124, ZNF155, ZNF184, ZNF185, ZNF254, ZNF264, ZNF320, ZNF334, ZNF420, ZNF429, ZNF500, ZNF506, ZNF559, ZNF586, ZNF595, ZNF613, ZNF681, ZNF726, ZNF763, ZNF772, ZNF808, ZNF816, ZNF816-ZNF321P, ZNF880, ZNHIT6, ZSCAN31, ZSWIM7

Column: 41416_2018_18_MOESM3_ESM.docx-0-Nearest_gene
Caption: significant results, but only few of them have functional studies that identify the gene involved.**1**  Supplementary Table 1(DOCX 23 kb)
Genes (21): BMP2, BMP4, CCND2, CDH1, CDKN1A, DUSP10, DUSP4, EIF3H, GATA3, GREM1, LAMA5, LAMC1, MYC, NABP1, PITX1, POLD3, SHROOM2, SLC5A9, SMAD7, TBX3, TERT

Column: 41416_2018_18_MOESM3_ESM.docx-1-Nearest_gene
Caption: significant results, but only few of them have functional studies that identify the gene involved.**1**  Supplementary Table 1(DOCX 23 kb)
Genes (27): B9D2, CD9, CTNNB1, CUBN, CXCR2, EIF3H, ETV6, FADS1, FADS2, FEN1, FOXL1, LRIG1, MYRF, NDST3, NOS1, NXN, PREX1, RPS21, RTN1, SH2B3, SMAD7, SPSB2, TCF7L2, TFEB, TGFB1, TSHZ1, VTI1A
